Source: Rummagene, which extracts columns of genes from supplementary tables. Genes are given as human symbols even where the study used another organism, and not in the table's order.

Genes (423): STT3A, RPN2, RPL9, RPL3, RBM14, ACTG1, RPL5, LRPPRC, DLG5, RAD50, SAMM50, C19orf53, H2AX, DSG1, VDAC3, PRPF6, RPS15, RPLP1, KCTD3, RPS11, DDX18, RPL21, CTNND1, FBL, LMNA, RPL13, RUVBL1, PARP1, RMDN3, RPS24, CENPV, RRBP1, RRP1B, ABCB10, DDX21, KHDRBS1, RPL7A, RPL26, RPL32, KRT17, PRKDC, PRSS1, SLC25A1, UQCRC1, SLC25A11, BAZ1B, RPL13A, UQCRQ, YTHDC1, TMED10, THRAP3, NPM1, ARG1, RPL29, LSG1, RPS4X, CTSD, EEF1B2, ACSL3, LGALS7, VDAC1, ATP5F1B, NUMA1, ERH, SAP18, CHTOP, RPS6, RPS16, EMD, GSDMA, NUP85, STT3B, RPL18A, SSRP1, RPS25, ACTB, LMNB1, SPCS3, SMARCA5, YLPM1, KRT80, PKP1, RBM8A, JUP, KRT9, NOP2, SHKBP1, ASPRV1, ITPR3, PGAM5, HRNR, EIF2AK2, CSTB, SYNCRIP, EEF1G, VARS1, SAFB, RBMX, ILF3, DHX9, RPL36, DSC1, RPL19, HNRNPA2B1, RPL14, HSPA8, SEC16A, PRDX1, ANXA1, ADAR, RPL12, EMC1, H1-10, SEC11A, SPCS2, HMBOX1, KRT14, HNRNPH2, OCIAD2, HNRNPH1, ATP13A1, PRPF19, PNN, SERPINB3, H1-5, SF3B3, VDAC2, SLC16A3, HTN3, DEK, KRT16, BCLAF1, TMCO1, KRT18, HNRNPL, HSP90AA1, RPN1, KRT6A, SLC25A5, NOP56, RPL35, RPS14, SUPT16H, NCOA5, EEF1A1, NDUFA13, RPS3A, ABCD3, PTGES, SERBP1, H2AZ1, MYL6, RPL7, KRT77, RPL35A, RPL23, CSTA, XRCC6, SLC25A24, RPS5, MYBBP1A, PRP4K, UQCRC2, RBM28, RPS17, TMEM126A, RPL8, KRT6B, SF3B1, RPL37A, KRT1, H1-2, GRN, HSP90AB1, RPS2, PDCD11, RPL31, YME1L1, SRSF1, CYCS, RPS13, IMMT, TUBB, RPS8, MKI67, NDUFA9, RPL10, MTCH2, NUCLEOLIN, AZGP1, TOP2A, AUP1, RUVBL2, RPL18, RPS10, SSR4, SRP14, PIP, RPS12, KRT10, ALDH18A1, GRHL2, PUM3, RBBP7, RPS27A, IGF2BP2, CMSS1, H2BC12, DDX5, RPL38, KRT4, RBM39, CAPZB, NAT10, AATF, NHP2, REXO4, TUBA1C, NDUFS8, SF3B2, ALYREF, HSD17B12, CHCHD3, S100A8, H3C15, ATAD3A, SON, ATP1A1, ALB, ORC3, CST3, PUF60, FLG2, CYBA, H3C1, MDN1, RPL36A, RPL27A, SFPQ, EIF4A3, EIF4A2, CHERP, KRT5, NUSAP1, HNRNPU, DCD, RPL22, CTNNB1, SLC35B2, CEBPZ, RPL23A, H3C4, RSL1D1, MYH9, RPS26, CAVIN3, MATR3, HNRNPA3, RPS9, SRSF3, TOP1, RPL11, TIMMDC1, RBM17, TTN, HNRNPH3, ZC3H18, SRSF11, PRPF38B, TARDBP, ATP5F1A, MSH6, RPL10A, KRT78, NDUFA10, DYNLL1, ATP2A2, TECR, MSH2, PRPF40A, DDX39A, HNRNPA0, TFB2M, RIF1, HSPA1B, FLNA, CAV1, RPL27, TUBA1B, RNPS1, DKC1, TAF15, MT-CO2, RPLP2, H3-3A, SRRM2, RFC3, XRCC5, S100A9, SLC25A6, RALY, YBX1, CASP14, NDUFB5, ACIN1, EFTUD2, TRA2B, KRT19, DDX3X, SLC25A4, SBSN, SMARCC1, RPLP0, HNRNPK, KPNB1, DNAJC11, KRT7, SEC61A1, HNRNPC, ARGLU1, BRD3, LBR, TUFM, NOP58, H4C1, KRT13, MYO1B, HSPB1, RPL24, UBA52, CYC1, SERPINB12, MGST1, MAGOHB, SCD, GAPDH, FAU, HNRNPR, ANXA2, CWC22, PABPC1, ACTC1, PDS5A, MYL12A, RPS20, SRSF10, SLC25A13, HEATR1, CAVIN1, HP1BP3, EPHA2, TOMM22, DDX23, RPS15A, HSPA5, KPRP, KRT2, GCN1, NOC2L, RPS18, FUS, MTX2, RPS3, U2SURP, SRSF4, RBM12B, CALML5, MYH10, SNRNP200, RPL17, KRT8, INTS1, SNU13, KPNA2, RPL28, SLC25A3, PPIG, PCBP3, RBM25, FABP5, RRP12, TMEM33, SHMT1, PRPF8, ILF2, RPL34, KRT81, PPP1CC, C4A, DDX17, DSP, HNRNPF, PURA, RPS7, TOP2B, FLG, NONO, RPL30, AHNAK, STAU1, IGLL5, RPL15, RPL4, RPL6, MYO1C, NOLC1, HNRNPM, RPS19, UFL1, CMAS, RCC1, S100A7, TSR1, RPS23, LAMB3, PRDX2, DDOST, EIF3J, LYZ, CTSL, HNRNPD, NCBP1, DHCR7
Column: 41588_2025_2197_MOESM21_ESM.xlsx-Extended_Data_Fig_7a-CTSL_vs_IgG_SUM149_shKDM4C_17_no_Dox

Paper: PMC12165855 (part 4 of 4)
